Source: Rummagene, which extracts columns of genes from supplementary tables. Genes are given as human symbols even where the study used another organism, and not in the table's order.

Genes (13): BCL10, CREB5, DUSP16, DUSP5, EFNA4, ERBB3, GADD45A, IRF1, KDM6A, NR4A1, NR4A3, TFE3, TNFAIP3
Column: mmc1.pdf-0-Unnamed_0

Genes (5): AREG, CXCL8, LIF, LTA, NFKB1
Column: mmc1.pdf-0-Unnamed_1

Genes (5): FOS, H3-3B, H3-5, JUN, NFKB2
Column: mmc1.pdf-0-Unnamed_8

Genes (9): BRAF, CCNT1, DUSP8, HSPA1B, ITGAM, NFKBIZ, REL, SIX4, ZBTB17
Column: mmc1.pdf-0-Unnamed_10

Genes (42): AREG, BCL10, BIRC3, BRAF, CCNT1, CREB5, CXCL1, CXCL8, DDIT3, DUSP1, DUSP5, DUSP8, EFNA4, ERBB3, ETV7, FOS, GADD45A, GADD45B, GDNF, H3C6, ITGAM, JMJD1C, JUN, JUNB, KDM6A, LIF, LTB, MAP2K3, MAP3K14, MYC, NFKB1, NFKBIA, NR4A1, POLK, PTGS2, RELA, RELB, SIX4, TICAM1, TNFRSF1B, TRAF1, ZBTB17
Column: mmc1.pdf-0-E

Genes (6): CALU, CNTN1, HSP90AA1, KIF20A, PCYOX1, TUBB
Column: mmc1.pdf-1-Unnamed_1

Paper: PMC12789729
